Paper: PMC4595011 (part 4 of 4)
Gene lists read by software from the paper's tables and supplementary files (Rummagene). Names were converted to human gene symbols, whatever the organism studied; row order is not kept.

Column: pgen.1005555.s003.xlsx-BPTF_DOWN-regulated-Gene_name
Genes (1118): HMGN5, GALNT3, ZNF714, NUDCD1, USP1, RFC1, FCRLA, EPB41L2, GLIPR2, ZFYVE9, ZDHHC11, HOOK3, C16orf95, MAD2L1, HLA-DOA, FAM161A, TACC3, GPR65, HECW2, POC1A, FAM174A, MMP11, COL9A2, EIF5B, LIPG, MME, NUF2, IL6R, ZNF860, TMEM59L, GGT1, CHSY3, PYGL, SEPTIN6, ADAM23, HERC5, CPXM1, KIAA0232, HPSE, ACLY, CEP55, SLFN11, UBE2C, PLOD2, GPR161, SUCO, NCKAP1L, BTBD8, NCAPD2, LY96, WDHD1, USH2A, LMOD1, ANKRD24, SAPCD2, KIF11, SPX, HOOK1, TRPV2, FMNL1, RBBP8, E2F1, KIF18B, ZGRF1, NMU, KIF14, BBS5, ARMH1, GHR, OPRD1, ASAH1, KLHDC7A, FAM111A, NUCLEOLIN, CAPN11, NAP1L3, MICU3, SETD7, SACK1D, NR4A3, OAS3, IRF7, MS4A7, CLSPN, SSUH2, KDELR1, FANCA, ZBED6, HLA-DMB, GRAMD2B, CEP290, FUT4, NCAPG2, BPTF, SMARCA4, KIF6, TRAK2, PKD1L2, CCND1, APOBEC3H, ENTPD3, OAS2, OTUD7B, RDH12, ESCO2, BLM, SEPTIN11, CXCL1, SEMA4A, DEPDC1B, FBXO5, TAF13, DENND2B, CYSLTR2, RUMY2, ITPRID2, LRRIQ1, SLAMF9, GK5, CCDC9B, SPAG4, STOM, KPNA5, TONSL, IDO1, ADGRB2, EVI2A, KIF4A, IER3, RASSF3, TYMS, SNX22, EGR3, GRAP2, CFAP36, GAS2L3, CDCA2, SLC40A1, AVPI1, NPPC, AFAP1L2, HNMT, DHX58, RTCA, CSGALNACT2, CHL1, REEP1, LAMC3, IGLON5, GREM2, NIBAN1, DDO, COL17A1, BRCA1, SUPT16H, ITIH5, PLEKHA4, N4BP2, POLE2, PPFIA1, ATRX, UBAP1L, MCM6, SMPDL3B, ABI3, DENND2D, KIAA1210, PKMYT1, NOTCH3, TRIM34, PRIM1, TMF1, PLAC1, MICAL1, MLANA, NEMP2, NRARP, ADSS1, RAD54L, ZNF367, GPC3, BAZ1B, TNFSF15, KRT23, TMT1B, ESPL1, CALCR, NAT8, CENPH, ZNF93, ENOSF1, KCNJ10, GTF3C6, RGS11, ABLIM1, SEMA7A, TPX2, ATF6, HPS5, A4GALT, TSBP1, RAD51, IFIT3, SPAG8, FMN1, KIF5B, ZFC3H1, HMCN1, DDX3Y, HOXD1, PIK3AP1, GTF3C1, TRUB1, PSIP1, IL11RA, ATAD2, CXCL8, MAN1A1, CEP350, MTUS1, TDRD7, BARD1, LYSMD2, CENPM, MSL3, CCNB1, RFK, CDK4, GDF15, COL4A5, UNC5CL, CCNA2, CPB2, STIL, CHAF1A, DDIAS, MKI67, ARPP21, MMP8, SCAPER, MYADM, PDIA6, TGM2, ANLN, FRZB, USP32, NEURL1B, OTOGL, DERL3, VPS33A, ITGB3, PTPRE, PARM1, EIF3A, HSPA6, PIGK, NME2, SYNRG, MAL, NOS3, FES, DDX11, RTKN2, NRAP, TCF19, TNFAIP6, SHTN1, CDKN2C, CENPE, LRRFIP1, CHD4, KRR1, CPN1, DLK2, IKBIP, SGTB, CARD11, BEST1, MAP7D2, MTFR2, ENPP5, EXO1, ELL2, TEX15, SEMA3A, SHCBP1, MFSD2A, DOC2A, CIT, ANKHD1-EIF4EBP3, BICC1, TP53BP2, CENPU, EPDR1, PRRG1, HPD, C11orf96, GINS4, POLQ, CTSE, VEZT, PER3, SMOC1, FKBP3, PRKCH, SAMHD1, SSX1, TENT5C, MERTK, TIPE3, NT5E, GXYLT1, FGF2, FILIP1, UNC5B, SLC5A4, CMPK2, C21orf91, SPC25, DKK2, IL12A, HAUS8, RNF152, FRA10AC1, PGGHG, GCC2, JCAD, SPP1, HASPIN, DNAI3, HROB, TPPP, ATG4C, CASP10, CORO2A, SCML1, CBS, CHD1L, ITGA2B, FRS3, SMARCA1, HAS2, ADHFE1, NDC80, FAM111B, PSMA7, C2CD4C, KIF23, GOLGA4, CROCC, UBE3A, CENPQ, PFDN4, RASGEF1A, ERP29, CTHRC1, CYP2S1, FKBP5, SAMD9L, GZMB, PLK4, ARHGAP18, TMEM38B, IWS1, CGNL1, SH3BP5, DIAPH2, SGO2, SKA1, CCNB2, NAP1L5, SLC19A2, TOM1L1, IFIT2, GATM, SPTA1, ISG15, LRRC20, PDE3B, RNF213, PHLDB1, CDC42BPB, ZNF366, PAIP2, SHC2, ZMAT1, CYGB, SERPINE3, JAKMIP2, PPP1R3C, DNAJC22, MYLK2, TMEM130, CASP7, CEP63, TERT, ASNSD1, SLC35F5, SDC3, ZNF703, CDT1, XKR5, CDC25A, TRPM6, ERI2, PARP9, GPM6B, PPP1R14C, CALM1, ORC6, DISC1, SLC4A4, FEN1, SPAG5, GYG2, COX17, AGA, ARHGEF39, TTC39A, PLEK2, CA8, GIMAP5, ECT2, CPED1, ERC2, APOBEC2, ZNF90, CENPF, ATAD5, RFC3, LRRCC1, CHAF1B, USP18, LAMA5, STARD3NL, AMPH, ZDHHC11B, GRIN3B, KLHL2, RGCC, SLC25A30, RABL6, CPAP, ANKUB1, S1PR3, RHCG, RAC2, DYNLT4, TMC6, GAS7, STX17, MCM5, TUB, KCNN1, WWC2, GINS2, SLC12A7, SLC28A3, NOSTRIN, C3orf52, AS3MT, EGR2, KIAA1549, C1QTNF2, SLC9A7, PDE9A, GALNT12, ZWINT, NINJ2, ERGIC2, TICRR, MYO10, BRIP1, LAMB3, PLXNC1, ADD3, CLCNKB, DEFB126, TRAIP, ILDR2, AASS, PCM1, CPVL, LIMS2, KIF12, EVI2B, ADAMTS5, DBF4B, FOXM1, NEK1, ASF1B, U2SURP, RPH3AL, FANCI, CTSL, SCUBE2, TK1, TIMP3, PPEF1, TLCD5, HYOU1, LHFPL6, ERLEC1, ENTPD8, CTSS, FARP2, SEMA3E, SGO1, TOP2B, PROM1, SGK3, TNFSF4, BCL2A1, CDCA3, KIF20B, RASSF2, SWAP70, WDR62, NACAD, TRIM44, NBL1, DCT, MACF1, MYH10, OLFML2B, XRCC2, SELPLG, SNX9, SYNJ2BP, TMEM253, NEDD4, PHYHIP, ARHGAP11A, CFD, GRAP, OBSCN, STMN1, MYBL2, RASGRF1, LGI3, RBM20, TYR, HKDC1, CEP295, CD63, TRIP13, PLA2G12A, CFAP61, PKD1L1, KIFC1, ANKRD33B, ATP11B, SERPINE2, HSD17B8, ESM1, TRIQK, AMOTL1, GNG10, OR2AT4, SUSD1, FCGR2A, CSPG4, GBA1, PMP2, MCAM, PLSCR2, CRELD1, CFAP300, TM4SF18, ATG3, PRR29, KIRREL2, UHMK1, GUCY1A2, CHRNA3, MGLL, COCH, CRABP1, AURKB, HEG1, USP46, CAMKK1, FAM184A, PRC1, B4GALT6, ACTN2, AZGP1, HBB, EFEMP2, FGL2, DUSP6, NUP62CL, UBN1, CCNE2, PANX1, RAPGEF4, ABCD1, INCENP, FBXO9, ALDH1A1, MYBL1, DYNC1I1, PLA1A, CTLA4, KLRG2, TSPO2, PTCRA, IFI35, MCM10, L3MBTL4, RGS4, PRKN, THSD4, BHLHE40, RHPN2, EPSTI1, TMC8, HOGA1, PAEP, AQP3, THY1, HTR3B, STT3B, ANXA13, GIGYF2, LCTL, BCAM, COX7B, RBPMS2, KLF15, NRP2, STARD8, IGSF8, PBK, PCLAF, ATP23, CDC6, C1QL1, RYR3, MYO3B, SPTLC3, RBM47, EIF1AX, VNN2, GALNT14, SHROOM3, GSTO1, IFI44, LRRIQ3, UACA, APOLD1, PARP12, DMC1, TAF7L, GRAMD1B, CDK5RAP2, TGOLN2, TAGAP, SLC25A40, UCN2, CKMT2, PIF1, ERAP2, BIRC5, TEC, IQGAP3, TAMALIN, MYO1F, PROS1, AIM2, TM6SF2, CIP2A, FSD1, MAGT1, DENND1B, DNASE2B, TNFRSF1B, CHUK, SH3TC1, NOS1AP, FNDC3A, CSMD1, CENPK, ATP12A, ZDHHC20, C1S, ATP8B1, NUCB2, MYH14, DTL, NOX5, CRNKL1, RALBP1, CHEK1, SELL, MND1, PLK1, MIXL1, SRGN, GLT6D1, ASPM, RAD51AP1, FRYL, TNFRSF13C, MXD3, NUP210, KIFAP3, VWA1, PURG, SPRY4, ABCE1, SUZ12, SOX2, S100B, DNAH10, CENPA, VAV3, TRPM1, CLU, SLC25A48, CEACAM21, PLTP, TTK, RCN1, KNTC1, TACC1, UBE2T, LEPR, PHLDA2, TYRP1, DDX55, HSD17B6, FEZ2, HDHD2, RIGI, CDCA7, PTPN7, MYDGF, RASGRP3, CCDC18, DNTTIP2, STK10, USP43, SVIP, PIK3CA, MLIP, HJURP, IFT57, MBL2, CIAO2A, RNASEL, HABP4, BANK1, DKK3, RBBP5, ZC3H11B, LRPAP1, APOBEC3G, VWF, PLXND1, UGT3A2, AGBL1, TMEM100, LIF, CAPS, ALS2CL, PYROXD2, NCOR2, SERF1B, NCAPH, MTR, SPTY2D1, COL15A1, ZCCHC9, RTL5, TIMELESS, CHST11, NCAM1, ZCRB1, HES1, RUMY4, CEACAM1, CPQ, PDZD4, PIMREG, LHFPL3, MRGPRF, OSBPL8, CDKN3, CTSZ, CST2, CTH, TIE1, ACE, MX2, BUB1, GRAMD1C, BCL2, ATP7A, LIMA1, TMSB15A, IGF2R, GSTO2, HSP90B1, TLCD4, SLC25A16, HTRA3, CLCN3, CCDC82, KIF26A, KCNQ4, CALHM5, ADCY7, NPM1, TSPAN15, AK7, DIAPH3, SKA2, MAP1B, KLHL41, CD2AP, CTNNBIP1, GTPBP4, QPCT, FANCD2, FAM151B, LUC7L3, LONRF1, RSAD2, SPC24, BRCA2, ADD2, MPZL2, DDHD1, AKAP12, CNTRL, ACSL5, C5, P2RX4, CLDN14, ITGA7, LMNB1, EPHA2, DDIT4L, KIAA0319, PSMC3IP, DEK, PREX1, BIRC7, CAMK1, SMIM43, TGFBRAP1, ARSJ, CASP1, NR5A2, NLRP11, BCAS1, BMPR1A, SERPINA5, EFNA2, SPTBN5, ANP32E, CEP70, CDCA8, GALC, POLR3GL, OPLAH, AIDA, LEO1, ENPP4, ATP6V0A4, ANOS1, GMPR, HEATR3, TUSC3, SLC41A2, PLN, LAMA1, MYOZ2, ATP6V0D2, PCSK1N, CTSV, TNFRSF11A, GRPR, MAG, MCM2, VPS25, BUB1B, RGS16, HLA-DMA, NCAPG, LAMC1, ELSPBP1, HTATSF1, IFTAP, NEMP1, NCK2, CHRNA6, CDC45, FAM13B, HEXB, LRRC39, CPA2, MGAM, BAALC, IGFBP2, HMGB2, LIN52, IGSF10, MOSPD2, MNS1, MYO7A, EIF3J, CD84, TMEM221, HTR2B, TNS1, TFPI2, MCM4, KIF4B, SMS, KRT79, ACVR1C, IL33, SLC15A3, OSTC, UQCRB, LAYN, C21orf58, MANF, ORC1, E2F2, SKA3, WDR76, ETV5, SFRP1, CDC25C, TBC1D14, NEK2, SCML2, PUM3, MELK, CDC20, RMI2, PALM3, ITGB7, RECK, MYO5B, CUBN, ITIH3, CAST, RRM2B, POLE, DMXL2, ETNPPL, TROAP, LDB3, EEA1, OLFML3, FAM169A, GTSE1, RDM1, RANBP2, TTR, TNFRSF10B, SERPINA1, LSM1, ERCC6L, CNTNAP3, CD83, CMTM5, IL1R1, NRGN, CXCL14, CYFIP2, KNL1, CHRNA1, ACP3, SEL1L3, SLC46A2, IFNAR1, CBX3, NYAP1, GOLGA7, GLMP, PPP1R14A, TMEM171, EMID1, ENDOU, RGS10, DNAL1, DLC1, PPP1R3A, CDK1, AMZ1, TKTL1, RPS6KA3, CKAP2L, NOTUM, ZC3H12C, KIF20A, DCPH1, ELOA, CFL2, FGF5, KIF15, F2R, GRK3, SNCB, CCDC171, NABP1, MAP4K4, NRBF2, DLGAP5, KIF21B, SMC4, SH3BGR, NEIL3, THSD7A, EFCAB14, RNF19A, LRRFIP2, MARCHF3, BDP1, PTPRF, MASTL, SLTM, C9, SH2B3, IKZF4, XG, LRRC4, PLK3, KIF22, H2BC9, DDX60L, MEI1, SMC2, NAP1L1, KDM5A, PRR11, FBXO33, PFKFB4, SNAI1, ZMYND8, OIP5, CDCA5, PNMA2, SERPINI1, RRM2, AADAT, PALM2AKAP2, XPA, MUC5B, CENPI, NUCKS1, TMEM181, BZW2, EME1, NEK7, IQGAP2, PRRG4, PHF19, GRB14, H3C8, RIMKLB, NRG3, RECQL4, ZNF695, PENK, CAPN3, HSPA5, SPAG1, WSB2, CFH, EPN2, USP12, SCARA3, BMS1, FER, SHLD2, RIBC2, DSCC1, BAZ1A, SGCE, CD244, CEP97, NOP58, KAT2B, SYTL4, NUSAP1, SGMS2, MAT1A, APOL1, TOP2A, FAM217A, AURKA, GBP1, ZC3H13, ISCA2, TEDC2, AKAP6, APOBEC3D, SSX5, PELP1, FANCB, AKAP5, CLINT1, ZNF680, HMMR, STAT1, CDH23, DEPDC1, SNX5, DNAJC3, FYB1, E2F8, ZNF107

Column: pgen.1005555.s003.xlsx-COMMON_UP-regulated-Ensembl_gene_id
Genes (183): DGAT2, MED19, NTM, FOXO1, ASPHD1, OTUD7A, CYP1B1, NR4A2, MMP16, TLE4, PEX39, EFNA1, RASGEF1C, FOXL2, GAN, SPMAP2L, IRS2, BEX1, NFATC2, EFNB2, TBXA2R, KLF4, B3GALT4, ZNF425, GREM1, CPNE4, GJC2, NFIX, TCERG1L, SCARA5, SPINT1, COL12A1, B3GNT9, BEAN1, DYNLRB1, ECE2, HEBP2, CIB2, HCN2, STMN2, PLCD3, PLAG1, GRIK2, TSC22D3, PTHLH, PZP, GNRH1, DPM3, BMP2, CREB3L2, TNK1, CDH11, PSPN, GFRA1, RUNX2, NR1D2, NTNG2, TRIM47, FOXC2, ZNF501, DAP, ANGPTL4, IRS4, GFPT2, CSRP2, FGF11, SLC2A9, OLFML2A, KIF26B, PIERCE2, PLB1, FURIN, MAPRE3, UFSP1, PTPRN, DLX3, PRR16, TMEM178B, PTGER3, PLPPR2, NEFM, DTX3, ZNF626, FSCN1, GJD2, TMED4, MN1, IFRD2, DDA1, PCSK1, TOX, SPACA9, PDGFRA, TBX4, ATG4D, SAMD5, DYDC2, TIGD7, ABCG1, RAB27B, HSPB3, LRATD2, C19orf38, KCNMA1, SLC7A11, LYPD5, ZKSCAN7, ZNF358, GBP2, POU4F1, ADCY8, ID3, SIX6, ATF3, RHOB, CFAP99, ZNF580, EPS8L2, NPTX1, CBX6, ZCWPW2, FOXF2, TNFRSF12A, COL1A2, SLC22A5, HIC1, NKIRAS2, STC1, NELFA, TCEA2, BMF, PLEKHF1, CCT6B, GLI3, VEZF1, MAP1A, SETBP1, LRRC73, B4GALT4, SERTAD4, TNC, HOXD9, NR1D1, SSBP3, FLRT1, SLCO5A1, NNMT, SEMA3C, PRRT1, FGF7, GLIS2, CD109, PEDS1, PRSS27, KLHDC3, GXYLT2, IGFBP5, TBC1D17, HS3ST3B1, GLIS1, VSTM2L, KLF9, TMEM158, ZNF606, BASP1, KCNF1, IQCN, BTG1, SERPINB2, ERBB3, SNX15, SAMD11, MAMLD1, ANKRD52, DDX25, NEGR1, SECTM1, ZFP3, HSD17B10, DBNDD1, CEACAM19, ADAMTS17, INA

Column: pgen.1005555.s003.xlsx-COMMON_UP-regulated-Gene_name
Genes (184): CD109, HSD17B10, SSBP3, ZCWPW2, GJC2, KRTAP7-1, TCEA2, ZNF358, TIGD7, ZKSCAN7, DBNDD1, TCERG1L, DPM3, BEX1, SLCO5A1, PEDS1, TBC1D17, CDH11, TOX, RUNX2, C19orf38, KCNF1, ZNF501, GLI3, BMP2, PTGER3, FURIN, CEACAM19, STC1, NNMT, GBP2, ERBB3, SNX15, TBX4, INA, SEMA3C, GFPT2, ZNF626, PCSK1, COL12A1, LRRC73, FGF7, NR1D1, TSC22D3, IRS4, STMN2, VEZF1, NR1D2, TNK1, DDA1, CBX6, MAP1A, PRR16, HIC1, PLCD3, EFNB2, KLF9, ANKRD52, GLIS1, SPMAP2L, TNFRSF12A, BTG1, SERPINB2, PTPRN, ASPHD1, SECTM1, SLC22A5, PTHLH, FOXL2, NFATC2, BASP1, RASGEF1C, OTUD7A, IGFBP5, TXNIP, KIF26B, DTX3, PLPPR2, B3GALT4, HEBP2, SAMD11, PZP, ZNF425, GREM1, NEFM, TNC, TMEM158, NPBWR1, SPINT1, DGAT2, VSTM2L, CSRP2, IFRD2, ADCY8, NELFA, NTNG2, ZNF606, PSPN, HS3ST3B1, KCNMA1, PEX39, NTM, RAB27B, PRRT1, TMED4, ATF3, POU4F1, B3GNT9, ZNF580, RHOB, DAP, TRIM47, GFRA1, ATG4D, EFNA1, SAMD5, SLC2A9, COL1A2, GRIK2, GNRH1, TMEM178B, MN1, PRSS27, MMP16, TBXA2R, NKIRAS2, GLIS2, SLC7A11, TLE4, LYPD5, BEAN1, FGF11, LRATD2, HOXD9, UFSP1, DLX3, HCN2, GXYLT2, FLRT1, NEGR1, PLEKHF1, SCARA5, MAMLD1, MAPRE3, DYDC2, IRS2, FSCN1, DDX25, ANGPTL4, ADAMTS17, PLAG1, DYNLRB1, HSPB3, NR4A2, SPACA9, NFIX, MED19, CREB3L2, FOXF2, KLF4, B4GALT4, ECE2, FOXC2, PDGFRA, S1PR2, FOXO1, SIX6, OLFML2A, IQCN, CIB2, EPS8L2, ZFP3, GJD2, CYP1B1, CCT6B, ID3, PLB1, NPTX1, KLHDC3, CPNE4, SETBP1, SERTAD4, ABCG1, BMF

Column: pgen.1005555.s003.xlsx-COMMON_DOWN-regulated-Ensembl_gene_id
Genes (265): KIAA1210, RASGRP3, DYNLT4, ANLN, NRP2, CFAP61, KRT23, SERPINA1, ISG15, RNF213, AKAP12, CALCR, EGR2, OBSCN, NYAP1, CST2, DDX60L, TSPAN15, CENPF, GBA1, GRPR, HJURP, PLA1A, GIMAP5, LAMA1, ABCE1, DENND2D, TDRD7, SLC22A31, MAL, HERC5, CGNL1, GUCY1A2, COL17A1, ZC3H11B, IGFBP2, GLIPR2, HKDC1, SLC5A4, CIT, NAT8, STAT1, CENPI, DEPDC1B, VAV3, CAMKK1, HOGA1, SNCB, TSPO2, MYH10, TNFSF4, CDCA2, NEMP1, TGM2, KIF21B, ZNF703, MX2, HTR2B, HTR3B, STT3B, APOLD1, SLC4A4, MS4A7, ITGA7, ANOS1, SEMA3A, NABP1, SPP1, SVIP, BUB1, PPP1R14C, PLXNC1, CPXM1, APOBEC2, ASAH1, TNFSF15, ARHGEF39, PMP2, PARM1, FES, ANKUB1, CLSPN, FAM151B, PPEF1, CPA2, TEX15, C21orf91, CYFIP2, SLAMF9, OAS3, KIF15, MKI67, ACTN2, PROM1, GLMP, PIK3AP1, PKD1L2, ACP3, KNL1, SPTBN5, LRRC4, IL33, RBM20, PENK, LHFPL3, IQGAP3, EPSTI1, AURKB, BBS5, EVI2B, CNTNAP3, ALDH1A1, SCML1, RRM2, TNFAIP6, C1S, CDH23, TTC39A, CDC25A, IL12A, KIRREL2, C11orf96, CLU, PAEP, IFIT3, RIGI, SAPCD2, DNASE2B, CHRNA1, ATP6V0D2, SSX1, SACK1D, KIAA0319, SELL, DMXL2, PER3, UNC5CL, CHRNA3, SHROOM3, CSMD1, GZMB, TRPM1, KRT79, PFKFB4, DHX58, LY96, DCT, TRAK2, MEI1, SERPINA5, CKMT2, PPP1R14A, KIF4A, IGSF8, MLANA, MME, CEACAM1, ACVR1C, SH3TC1, AS3MT, GGT1, USP18, HMMR, UBAP1L, ERC2, OAS2, STARD8, TMC8, FCGR2A, POLQ, MCAM, HECW2, IFIT2, EVI2A, MTUS1, GPR65, GHR, EPHA2, CTSV, ARPP21, TSBP1, XG, TENT5C, CA8, NAP1L5, TRPM6, MMP8, PKD1L1, SOX2, ADD2, HSD17B6, SPTA1, BIRC7, SLC19A2, ZNF366, LAMC3, HYOU1, ELSPBP1, C16orf95, FYB1, PLTP, IQGAP2, CCND1, ANXA13, CTHRC1, IL11RA, MUC5B, TKTL1, MYO5B, ZDHHC11B, SEMA7A, HES1, CTH, GRAP2, PDE3B, KLHL41, RASSF3, OPRD1, NUP210, DISC1, SH2B3, GYG2, CYP2S1, IGF2R, SPAG5, TMEM59L, NRG3, AIM2, SELPLG, RASGRF1, CHST11, STOM, AMZ1, ITGB3, CUBN, MBL2, EMID1, ZDHHC11, BCL2A1, CKAP2L, PARP9, GALNT3, PREX1, PLK3, TMEM130, TAGAP, NINJ2, HELZ2, MARCHF3, GRK3, SSX5, ENDOU, CXCL1, LDB3, GDF15, TPPP, GRB14, ADHFE1, SLC25A48, IRF7, ACSL5, SAMD9L, IFI44, DKK2, HBB

Column: pgen.1005555.s003.xlsx-COMMON_DOWN-regulated-Gene_name
Genes (267): IGF2R, MME, CXCL1, KRT23, PIK3AP1, POLQ, SAMD9L, TDRD7, DMXL2, SNCB, PLA1A, ADHFE1, UNC5CL, TNFAIP6, PDE3B, OAS3, HYOU1, ADD2, ARPP21, BBS5, SCML1, GLIPR2, APOLD1, GIMAP5, GRPR, CHST11, MARCHF3, CLU, CEACAM1, NAT8, MKI67, KIF4A, COL17A1, SLC25A48, LHFPL3, FCGR2A, MMP8, IQGAP3, NCOR2, ARHGEF39, SPP1, TKTL1, CPXM1, CA8, CIT, ANOS1, SELPLG, IGSF8, KIF21B, DISC1, TNFSF15, ZNF366, MBL2, FAM151B, EVI2A, AKAP12, BUB1, ACTN2, ACP3, KIAA0319, ANXA13, HTR2B, C1S, MEI1, PLXNC1, CHRNA3, SACK1D, CAMKK1, UBAP1L, AIM2, AURKB, TRPM6, MTUS1, CNTNAP3, EPHA2, CDC25A, SH2B3, GLMP, OPRD1, ZNF703, C11orf96, MLANA, PARM1, CPA2, IL11RA, DDX60L, APOBEC2, MX2, OAS2, DNASE2B, KNL1, RBM20, CUBN, PPEF1, LRRC4, NUP210, STOM, CTHRC1, ATP6V0D2, EPSTI1, CCND1, SVIP, SELL, TRPM1, TSPO2, CDCA2, GDF15, GGT1, HMMR, IFI44, SOX2, NOX5, ITGA7, TAGAP, PER3, HKDC1, GRAP2, BCL2A1, CYFIP2, ANLN, KIAA1210, MCAM, HBB, MAL, DCT, XKR5, PROM1, TNFSF4, TSPAN15, EVI2B, LAMA1, SH3TC1, CGNL1, ISG15, CYP2S1, TENT5C, SAPCD2, USP18, LAMC3, PREX1, CSMD1, NEMP1, GALNT3, SPAG5, EGR2, TMEM130, C16orf95, IGFBP2, AS3MT, DEPDC1B, CKAP2L, SLC19A2, ITGB3, RDM1, C21orf91, ERC2, CHRNA1, PLTP, PENK, SLAMF9, PKD1L1, DKK2, RRM2, SSX5, NAP1L5, GRB14, SPTA1, ENDOU, SEMA3A, TPPP, MUC5B, NRP2, PPP1R14C, DYNLT4, KLHL41, IRF7, XG, CFAP61, GPR65, AMZ1, ZDHHC11, ZC3H11B, MYO5B, RASGRP3, TTC39A, ANKUB1, IL33, CDH23, FYB1, SLC5A4, BIRC7, ABCE1, NYAP1, DHX58, NRG3, IL12A, CKMT2, HECW2, STT3B, TSBP1, HJURP, LDB3, TEX15, HERC5, DENND2D, IFIT2, CALCR, PKD1L2, PMP2, KIF15, TGM2, GYG2, SPTBN5, HES1, EMID1, STARD8, ASAH1, GUCY1A2, RASSF3, RIGI, PPP1R14A, VAV3, FES, IFIT3, PARP9, CTH, CLSPN, PLK3, CST2, CENPI, GZMB, TRAK2, NABP1, SHROOM3, NINJ2, MYH10, IQGAP2, CENPF, ACVR1C, HSD17B6, CTSV, SERPINA5, SERPINA1, ZDHHC11B, ACSL5, PFKFB4, LY96, RNF213, GRK3, ELSPBP1, SEMA7A, SLC4A4, SSX1, PAEP, MS4A7, HOGA1, GHR, GBA1, KRT79, TMEM59L, KIRREL2, OBSCN, RASGRF1, STAT1, ALDH1A1, HTR3B, TMC8
